Gene lists read by software from the paper's tables and supplementary files (Rummagene). Names were converted to human gene symbols, whatever the organism studied; row order is not kept.

Genes (1037): TMEM220 FBXO32 CYTH3 CMTR1 CERK SUSD1 RAB11B FOLR1 LRPAP1 ITGB2 LSM14B FRMD8 DGKZ RPL23 DNM2 RBM17 SPTAN1 ABRAXAS2 GALNT10 TACO1 GALNS MARCHF10 TTC9C MIEN1 HDAC3 DOCK5 ESD SLC38A9 DPY19L3 TNFSF8 MYO1G FAM20C UBXN2A KCNAB2 TSPO DPH5 LEPROTL1 FKBP5 IL10 RFWD3 IL6R CEP152 CHST2 VAPB PAFAH2 MTRR TRIP12 SLC5A10 DOP1B TAGAP SLC16A7 ZNF16 ICAM2 NUBP2 PFKFB3 NAPB TNFAIP3 OGFRL1 PPCS WASHC3 INPP5D EIF3D ADSL ANKRD10 TSPAN11 PCED1B NAGA PREX1 LPL ATP5F1C TPST1 MROH1 USF1 TSC22D4 LDAF1 DTX4 RASGEF1B TEC KDSR CYTH4 ARL6IP1 LEMD2 CMPK2 SNX16 CTSL ASAP1 HEBP1 TKFC SERHL2 ITFG2 LGALS8 TRPV2 SSBP1 CD40 ASAH1 SNTB1 KSR1 ALDH3A2 ZNF146 ZC3HAV1 WWP2 DCP2 LY86 NCKAP1L PFKL UGCG XYLT2 EEF2K UBXN2B MRPS9 RNF216 NUP210 KCNK6 EXOC7 IKZF3 CFDP1 GGH PRDX5 GALC RUSF1 RNF6 KLHDC4 MORF4L1 SLC18A1 CSF2RB PTPN7 PPM1K SSH1 CD6 FN1 CCNT2 POLR1A VCAN SLC4A11 ATXN10 KLHL5 ST6GAL1 TBC1D7 KLHL8 HSD3B7 GPX3 TMEM50B CLN6 SLC25A24 GTF3A PPP1R10 GNAI2 HINT1 FNTA RBM38 PACSIN2 MTRF1L RABEP1 CD180 ACAP1 POP4 CD5 DNAJC3 P2RY1 ADAP1 TRIM22 CYCS PRSS12 CDR2 PRDM2 THAP12 RIN2 RETREG1 ENDOV ATP8B2 TMEM106B MEGF8 TMBIM6 AIFM2 UBFD1 CEP43 ABLIM1 ABCF1 GZMA SEC61G PPAN NCF2 PHACTR1 CHI3L2 RGS16 RAB3IL1 AARS1 RFTN1 LRRC58 CLP1 ARHGAP26 HERC6 ARFIP1 LRRC8D TPT1 MED8 SRSF4 NCF4 TMEM62 ERCC3 GLT8D1 C4BPA SELENOP ZFP30 EHBP1L1 CERS4 PSMD11 VAV2 MANBA GLUL PLA1A OARD1 AGAP1 SFMBT2 SEC31A MMD HRH2 ADAP2 CLEC5A FCMR BCAR3 NDUFA6 FCRL4 DDX11 RAPGEF1 MFSD2B EIF3F STX3 PRPF19 ZBTB41 ADAT1 IKZF1 HNRNPH3 STARD3NL CCDC69 KCTD17 NHERF1 ZNF207 TRMO RUFY2 ZNF644 CYLD BUB3 PSMD2 QDPR EFL1 FGD3 EPG5 POC1B USP38 KIF1A MDC1 APPL2 ECHS1 GFPT1 HEATR5B LGMN SORBS3 BUD23 BLK FAM204A BIN1 DEF8 DTX2 NARF RAB27A ZC3H12D FAM13A CUL4A SNX4 MCUR1 ZMYND11 CYTH1 RIF1 TRDMT1 TRA2A IVD TNFRSF21 CREBBP ARHGAP35 ATP2B4 RNASE4 MRC1 ABCC10 TLE3 MLF2 WIPI1 EFR3A CCL5 WIPI2 MTMR12 ARAP2 PTPRC INPP4B BCAT2 KCNA3 ACOX3 MTR SNX8 NRP2 CTSH IQGAP2 GEMIN5 SNX10 BTN2A2 COMMD6 CTNNA1 CIZ1 EXOSC9 BTD UNC93B1 SELENOI CTDSPL2 ENO1 MAN2C1 MAVS FAM20A AKR1B1 SLC46A1 ASB6 NFAM1 ENPP1 NOL10 LEMD3 RMC1 TOLLIP LZTS1 NCF1 TXNDC12 HPS5 POLD3 CTSC NSMAF RHBDF2 CAPG TUBB RPS25 IL10RA SFT2D1 CD244 CDC14A STK25 COMMD9 USP7 PARVB CSF1R ARHGAP27 TMEM156 TES CCDC82 LAMTOR1 IRF3 ZZEF1 NEK4 ZNF687 CASS4 B3GLCT PPP3CA DBNDD2 EHD3 LCP2 KLF11 ZBTB40 CYB561A3 APLP2 PTAR1 DENND4B LRRC8C CD38 CYB5R4 DPYD TRIM4 PAMR1 SPNS1 ULK2 POFUT1 NR1H2 ACVR1B PECAM1 PPP1R9B THOC1 PLA2G7 ANXA6 MRC2 CYFIP2 PIK3C2B TECPR1 ITGA6 RNF4 TNS1 CAMKK2 CENPM PSAP RUNX3 COX7A2L SDC3 CRTAM TUT7 DDX20 EPRS1 APAF1 IFIH1 CCR7 ATG16L2 SUCLA2 UBD POLB SPCS1 NIPA2 PITRM1 TMEM181 BANP HSPB1 SRGN EVL FMNL1 ITCH RNF149 ECHDC1 CAMKK1 RUVBL2 CYBA CIAO3 ATG9B ITGB7 MCM6 FAM8A1 KIF3C TRIB3 LIPA EIF2AK3 XYLT1 SLC37A2 ADISSP SIGIRR S100A4 TTF2 NOL9 SCML4 TSEN15 WDFY1 RAB7B NXPH3 CD3E CLEC12A ITFG1 FAH ITGA11 SREK1 CLASP1 RRP15 RABIF TMEM106A P2RX4 LRRFIP2 ATL3 CRIM1 PLCD1 GP2 CAPN2 DDX5 NCOR2 PHKG2 EXOSC2 RARRES1 ARSG TAF1D CHORDC1 PEA15 FDFT1 UBE2L6 TTC3 RBPJ SMIM15 ENPP4 OLR1 KDM3A PIK3R1 GSAP SERPINB9 RCBTB2 DESI2 SLF1 ABCB10 NR3C1 SLAMF6 ATP8B4 SH3GLB2 WFDC1 CD96 GUCD1 ARAP1 SLC11A1 DUSP3 HPSE GABBR1 TREML2 PMS2 OTULIN ADAM19 YTHDC2 AKNA EMP1 NAP1L4 IL10RB MYLIP GIN1 PLVAP ASNS TRMT10B XPO6 SEPTIN1 ACP5 B4GALT5 ST3GAL1 CD300C SERPING1 ERH TBC1D13 PPT1 SYTL3 VPS36 ARL4C CHST11 SH3BP2 ICOS PHC3 PDCL3 SLC9B2 SMPDL3A METTL25B AP5Z1 SGK1 SDE2 ULK4 CAPN10 PAG1 GRK2 CDC123 SLC12A9 F13A1 SEPTIN3 TSC1 PRKCB SPTLC1 IMP4 OR51E1 TP53I13 PGM2 RHOB MAP4K2 RIPK1 ST3GAL5 ERAP2 DENND3 RELA TC2N PIK3R5 AGPAT5 ABCG1 SLC26A2 ZWINT FBXO21 BMPER PLEKHH1 EXOSC4 ARL8A ARRB2 STAM2 ANTXR2 RAP2A STK11IP DAXX RPS11 NUP98 PRKAR2A TTLL12 HTT PARP1 ATP5PO OTULINL OXCT1 SULT1A3 SLC15A2 COG5 WHRN ACAD9 PID1 HUS1 TUBB6 BTBD8 SLC7A11 SLC38A10 ADGRG1 DPYSL2 MPV17L2 TNIP2 ETV3 SLC15A3 SAMD3 GAA ATP11A MACROH2A1 ECI2 CILK1 CYTIP NET1 PLBD2 CTSZ TXNRD3 ITGAM GXYLT1 SLC66A3 ADGRG6 GTF2IRD1 FAM89A DHCR24 SLAMF7 TP53I11 PGAM5 LHFPL2 COMMD10 ITPR3 EIF4E2 SLC33A2 PPBP FOXRED2 KCTD7 ADRM1 C1orf174 CDCA7L SGSM3 ANKH PEPD RNF135 SLC67A2 LCP1 MVP TTC28 KCTD13 SUPT4H1 RBM15B APOE TUBB2B ECE1 SNX24 CCT8 FOXK1 QKI H1-3 EPB41L2 NFKBIL1 PSKH1 OXSR1 TTC7A CCL4 BHLHE40 DUSP16 IL1R1 PLEKHA8 GSTA4 INTS8 FRMD4B ADA2 PANK4 ACSS1 ERMARD IL1R2 RGCC TAPT1 MTHFR ENTPD4 CAST TREM2 LY9 ZNF48 GATA3 CHMP2B WDR77 MAD2L2 TMEM14A OCIAD2 EPAS1 ELMOD3 VPS35L VPS25 TMEM97 RNF103 MAPKAPK5 ATE1 ARHGEF10L NDUFA2 PDE8A DBNL RAB43 B3GNT3 CDK5RAP2 NFKB2 CEP135 ACRBP DDOST MSR1 IRF8 FADS3 USP40 RHEX LMBR1L KIF3B SLC48A1 RLIG1 PDE1B GABARAPL1 PLOD1 MXD1 ING5 TTYH2 SRPRB S100A6 CD163 CHST10 ANAPC1 BPNT2 TMEM127 ZAP70 OPRM1 RAB4A GOLGA5 SEPTIN8 SMARCC2 HRH4 IGF1 EAF1 ABCC1 MTCL2 MMP2 CDK14 RING1 CCL2 FAM110A DCAF7 AKAP7 POLR2G RASGRP2 DRG2 FYCO1 WDR1 BCL9L IFI44L CYP1B1 GNL2 GINS4 PRKD2 NOTCH2 EBNA1BP2 SH3BP4 SREBF2 TNFAIP8 FNBP4 VPS39 FOSL2 DIP2B GCFC2 DHRS3 MPST KMO TANC2 LZIC GRAMD1A GIT2 RPIA YBX3 MOV10 RER1 UBE2B TTC38 DERA RFLNB KIFC2 NUDT3 MAML3 SEPTIN9 FASTKD2 PIP5K1C SLC35F6 SLC38A12 FGR CCDC102A SPP1 TIGAR PAQR8 EHMT2 DFFA GEMIN4 CEP295 LPIN2 CCDC93 G3BP1 FCRL3 ACO1 PLEC NUP188 KARS1 ZC3H13 THBS2 DENND11 BSCL2 CDK5RAP3 GID8 UBASH3A MBOAT1 C1orf74 CD8A PLCG1 TXK IGF2R SUN1 SLC43A2 SPSB2 PITPNM1 RAB23 GLO1 ZNHIT6 PIK3C3 SLC36A1 NUB1 IFT52 PRKAG2 MMS22L TSNARE1 ADAM15 ZDHHC20 FAM120B IFNGR2 ETV6 CLCN6 IL4R WDFY4 SPPL2A ADAM28 SERPINB6 IWS1 HDAC4 KCTD12 GCC1 SARM1 RAC2 UBE2NL SBNO1 MREG ZYX ENG SMIM14 PGD ARHGAP18 COPS8 TMEM248 MON1B SKI SPOCK2 CRYL1 FGD2 CRYBG1 RBM47 ANO9 HAVCR2 CEP104 PI4K2B EXOC6B TMTC3 ZNF202 F11R ZFP36L2 NAAA MCCC2 UBC DYNLT1 FBXW4 NUDT15 VPS13D MAP2K3 SMIM7 MMP9 FBXL17 ZUP1 UQCC3 VPS37B KLRD1 TRIM26 TDRD3 ERAP1 GSN FGG ZFP36L1 RGS2 UBE2D4 WFS1 DERL1 CNN2 PRKCA ABLIM3 NLRC5 CCDC150 ARID1B ZEB2 SCPEP1 LRRC47 IRF5 OAS2 VPS28 SLC35B3 PACS1 CD14 PACC1 DAPK1 POLR1D MSH2 COX6A2 ADCY7 PRCP UVSSA FLII FERRY3 USP19 PARP4 MRS2 SART3 NIT2 GRK5 GPR35 FHIP2B TAX1BP3 TMA7 ST3GAL2 H6PD ZNF335 ZNF683 NME6 IRAK4 SNU13 CD9 ZNF672 ARHGEF16 LAPTM4A VWA5A GCNT4 NOS3 RXRA SAMHD1 IRS2 KCTD3 TBATA MAP4K1 NSL1 PPP1R12C TOP3A ASB13 CPT1A VPS52 SLC39A1 SAMD9 STING1 DHRS7B INSIG1 CAMTA2 FPGS MDN1 TBC1D9 SSR1 MINK1 TGFBI C9orf78 IDO1 TMEM254 PGGT1B CRY2 SLC30A7 RASGRP1 LNPEP TERF1 POMGNT1 RASGRP3 ZNF622 N4BP2 UBE2Q1 UCP2 MYBL2 ANKIB1 TESPA1 CRAT TMC6 GIMAP4 WDR70 GIMAP8 AKR1A1 TK2 MTG1 SEMA4D SLC8B1 TSC22D1 ITGA4 RTCA IRAK3 TRAPPC12 APIP RGS18 ACSF2 SPECC1 CANT1 BHLHA15 COG3 TYK2 KIF21B CCR6 TNFSF11 TRMT44 CALCOCO1 TRIOBP ELAC2 NDUFAF1 WDR37 CCL22 CEMIP2 MRPL33 PDK1 SUSD6 NEU1 EP400 LPIN1 SNRNP70 SESN3 DAAM2 ELP5 RGS9 TNPO1 ARRB1 FCRL1 BPHL
Column: Table3.xlsx-D-Table_S3b_List_of_genes_showing_significant_ASE_in_D_condition_using_GeneiASE
Caption: Click here for additional data file

Genes (923): QKI DDX20 SLC25A17 POLR3D ARHGEF10L PTPRC WDR76 NEDD9 RPS11 TESK2 ASAP1 CLU TMEM14A SNX9 PHACTR1 TST ZDHHC4 ATP11A RFC1 EIF3D VPS36 MAP3K11 RAB7B GIMAP4 SPARC THBS2 ANAPC1 GIT2 ACE AP1S3 FN1 IL1R2 ANO9 GALNS HNRNPDL FGR LCP2 ZFP90 DDOST TKFC HADH PPP1R9B BTN2A2 PARP4 GLE1 TSPAN13 VAV2 CNN2 PTPRE POFUT1 METTL25 TESC ABLIM3 VDR KCTD13 UFM1 FBXO39 USP1 ZNF644 CD2 TMEM154 PTPRO RRM1 DBNL EP400 RFLNB FAM111B TMED3 FCMR ZC3H13 STK4 RUFY2 TSC1 ACAP1 DDX5 STIM1 INPP5D ARHGAP24 TMEM220 CD14 FCRL3 FMNL1 GABARAPL1 BTBD7 SUSD6 EPM2AIP1 TTYH2 SFMBT2 TUBB2B MDN1 RO60 RARRES1 MTMR3 F3 SLC43A2 LNPEP PDGFB LRRC8D AIFM2 SPNS1 SREK1IP1 ARL5B TMEM101 ACSF2 GPC1 NCOA1 FNBP4 EEA1 VPS26C NR1H2 GGH AHR ADGRG6 NUB1 ETS2 ADGRG1 SESN3 METTL6 C17orf75 COMMD8 ARRB2 CERS4 PSMD11 FAM53B MTMR12 SREBF2 PHC3 BCAR3 GINM1 LRRC8C CHST10 NUDT3 CYCS RND1 ARFIP1 APIP MROH1 FDFT1 MCUR1 SLC18A1 RRP1 ANKRD11 INTS8 TTC17 ZNF202 VPS13D SERPINB6 ASAH1 MED24 TTC3 RCC2 MCCC2 RHBDF2 ZNF207 ACVRL1 MBD4 SLC66A3 TAGAP IRF3 UBE2J1 DUSP3 HYCC1 EPB41L2 DUSP6 PTBP3 GK5 ENG GTF3A ECHDC1 CREBBP TRIB3 GAB2 NISCH DMXL2 VAV3 SLAMF7 ST3GAL1 OTULINL IFNGR2 SPECC1 MPV17L2 ADSL RNF149 MAP4K4 CHORDC1 QDPR CRYL1 SYTL3 OCIAD2 ECI2 CAMTA2 TRIM33 DENND11 NFKB2 TMBIM6 CUL4A ANTXR2 SNRNP70 CMTM3 ZUP1 LAPTM4A TRA2A TRPV2 CABLES2 HBEGF FGD3 NCF2 IDH3A IFT52 KIF3B TXNRD3 TRAF3IP2 ACP5 SRP9 BCAT2 MOB3C DFFA OLR1 LHFPL2 DHX29 SLC25A28 SLCO4A1 ARSG DERL1 TOP3A FASTK RBM47 CCL5 UBD UBXN8 CD300C RXRA NELFA SLC39A1 NANS TAF6L APLP2 SCML4 APPL2 CD8A DNTTIP2 PARVB DENND5A CSF2RB SLCO3A1 HILPDA COMMD6 RGCC TMEM97 CEP104 LPIN2 ABCF1 CYTH1 ZNF622 S100A4 BRAF CAPN10 GATA3 BMP2K TNIP3 RHEX SMIM7 TNS1 ZHX2 UFSP2 RBPJ SLC25A19 TNFAIP3 SLC25A36 DDX11 PGAM5 GIPC2 GCNT2 RMC1 PRRC1 RGS16 UBQLN4 WDR36 KCTD3 TRIM22 PDCL3 VCAN ELMOD3 ARL14EP C4BPA UST SERPINB9 PAMR1 STARD3NL ABCG2 ZNHIT3 GYPC MON1B CD84 RABEP1 CST3 FADS3 VAPB KMO CPQ RIPK1 SEPTIN8 HSD17B7 UPF2 PPM1F PGM2 VARS2 KIFC2 EIF2AK3 SPTAN1 NINJ1 CAST GPX3 OR51E1 TMEM181 POU2AF1 ERH CPT1A AKNA EWSR1 PRDX5 ZAP70 DENND3 PIK3R5 HLCS PEA15 YIPF3 CRYBG1 ECE1 ATP5PO UBASH3A EFL1 TCOF1 HEATR5B NCKAP1L SLC8B1 AKR1B1 MAP4K1 TMEM175 ACADS GMFG EVL COMMD10 ZC3H12D CAPG ARHGAP26 IQGAP2 MRPS9 PLEKHA8 PRKCA MMP19 FASTKD2 CEMIP2 EOGT CD38 SUPT4H1 RELL1 CCDC82 POLR1A CYFIP2 FOXO1 CYBA ISG15 LZTS1 MYLIP ZNF48 UBE2Q1 F11R CCDC69 COG3 ZFP30 TMEM50B ADAT1 PID1 LRCH1 TERF1 TIGD2 BPGM C1orf74 CHI3L2 PPT1 TNFRSF21 UBL5 BRSK1 METTL14 CD81 DOCK5 ENTPD4 ERCC6 RBM38 A4GALT DBNDD2 PPP1R10 TMEM156 CYLD LDLRAD3 KDM5B IL2RA TNPO1 DYM HTT ADAM19 ATP6V1G1 RRP12 FRMD8 SLC37A2 TECPR1 FAM111A CHML CCR1 NARF TRMT10B SLC36A4 PSAP SEPTIN7 CMTM7 TP53I11 DNAJC3 ARID5A CTNNBL1 GLT8D1 NUP188 EYA3 NPC1 ENO1 ADA2 SMPDL3B TES PSMF1 CD79B CTSH SLFN11 TPMT BACH1 N4BP2 AKR1A1 NAGA ATP6V1A ALKBH1 ARRB1 UBE2B ADGRG5 FGD2 GEMIN5 GFI1 EHD3 BORCS6 NRP1 GPR137B POP4 EXOSC9 ST6GAL1 RELA MOV10 NAXD SAP30BP FHIP2B HDAC7 NME6 LGMN KIF1A MYO1G EPAS1 RCBTB2 ATG12 KLHL5 SART3 EDN1 PARN CILK1 ECHS1 ZBTB24 NSD1 PPP1R12C MAN2A1 CD3E EXOSC4 YTHDC2 GLO1 CEP152 ERMARD EMILIN2 PSMD2 SLC15A3 PHF11 HPSE BSCL2 IFI44L BLK ARHGAP25 UVSSA REEP3 ANKIB1 ZC3HAV1 ARL6IP1 ADAM28 SAP30L LCP1 NAT10 CCAR2 SCPEP1 ITGAM KIF3C LMTK2 CDC42EP2 CHST15 SEMA4D SDS PANK4 SUCLA2 DEF8 POLD3 QPCT S100A12 TNFAIP6 ANKRD10 WDFY1 COIL HADHB KATNAL1 SLC25A24 LEMD3 LPIN1 PSMA6 ITCH TGFBI KSR1 TTF2 YWHAB SLC17A9 MRPL15 PRCP PDK1 AGAP1 KLHDC4 NUDT22 SLC7A11 TNFRSF1A HDAC4 TTLL12 PALM2AKAP2 NDUFA2 YPEL2 HINT1 TTC38 PRPF19 TRAPPC12 BIN1 SOCS4 MTNAP1 UGDH EMP1 SMIM15 RNF6 ITGB2 CCL2 RGS9 ATG9B NRP2 DCAF7 FKBP5 SLC7A5 CD40 ATXN3 RTCA MAP4K2 FAM110A ATPAF1 APOE LRPAP1 MRPS23 RSAD2 ARAP1 RASGEF1B PSMB10 IFIH1 RUVBL2 NLRC5 CRTAM LY86 ABHD17C HPS5 CYP1B1 PTPN7 TBC1D9 TMEM126A SH2D2A RFTN1 UNC93B1 LGALS8 FAM20B CYB561A3 SMARCAL1 SH3BP4 KLF13 CIAO2B UBE3C NR3C1 MANEA RASGRP2 CMPK2 TMEM62 CDK5RAP3 YBX3 ABCG4 RASGRP1 SLC37A3 FCRLA PFKFB3 TGM2 ACOX3 NAV3 FOXJ2 NOS3 ASB1 POLR2G FLII CTSL SDE2 MYBL2 PLBD2 C3orf38 DHX33 RALB NCF1 SARM1 ADCY7 NMI OSBPL1A PPM1K ST3GAL5 ZNF18 CCAR1 VCAM1 HDAC3 FUBP3 WASHC3 IDO1 CRAT BPTF NUP214 TK2 PITPNM1 WHRN PPOX ARHGAP18 B3GNT3 MCM6 STX3 PRKCB TAX1BP3 IRF2BP2 COPS4 SLC41A2 PEX6 NCF4 THBS1 METRNL MAP2K3 SLAMF6 ZYX ESD ULK2 ELP5 CLASP1 TSPO NUP210 SMPDL3A EAF1 GNS ZDHHC20 POLR1C CRACDL LEMD2 RHOB SEPTIN11 PIGL VRK3 FAM120B ZNF318 TRIM26 TPP1 MIEN1 MMP9 EXOC7 ICAM2 RAB31 SCAND1 CXXC5 NOL9 PLCG1 AKAP10 GLI4 CD5 CNP AP5Z1 RGS18 SSBP1 BICD2 EIF3F ATP13A2 RNF4 TRIM21 CD6 PAG1 KCNAB2 WFDC1 GAA WFS1 SLC12A6 ASPDH KLRD1 LIPA IL10RA UBE2L6 TBC1D5 DDX6 FCRL1 ITGB7 SOD2 GCLM DESI2 BUB3 ELOVL5 SIGIRR ATP2B4 CTSC TMEM134 BPHL NIPA2 CLEC5A GRK2 EBNA1BP2 RIDA PACSIN2 RPL23 ATL3 POLR3E VPS37C CC2D1B ABLIM1 MTHFR FBXO3 CPPED1 RAB11B NFE2L1 EXOC4 DCTD RINL SCP2 DENND1B SNX10 PLVAP TRIOBP ACSL1 DNAAF10 CCL4 CARD11 PIK3C2B VAMP5 HNRNPH3 UBE2NL OPA1 NSMAF PPCS GCC1 USP18 SLC35D1 OAS2 RSF1 CEMIP ALDH3A2 TRMT44 SPTLC2 USP12 TMEM248 SGK1 ASRGL1 TAF1D ZNF683 LIPG ACTR1B ERAP1 CHKA WDR11 CIAO3 KARS1 IL4R GSN PDPR SDF2 FOXRED2 S100A6 AVL9 SLC11A1 DTX4 AGA OPRM1 MMP2 TPT1 ITPR3 EFR3A DGKZ SMIM14 TSEN15 SELENOP EEIG2 SCARF1 MSR1 LEPROTL1 RXRB SKP1 FAM89A VPS39 ITFG2 CHCHD4 NUDT15 CCDC150 MTRR INIP PXYLP1 RASGRP3 ATF6 SEPTIN3 SPP1 RICTOR IL6R DECR1 SETX PRSS12 LAMTOR1 SLC4A7 GSAP TNIP1 CLP1 RPL22 MDH2 DRAM2 GRAMD1A RCBTB1 APAF1 RPAP3 DYNLT1 GPAA1 ACSS1 TSPAN11 ALDH4A1 DPYSL2 ZBTB41 IGF2R CHST2 SEC31A DTX2 NET1 CAPN2 CD2AP GAK KPNA6 TESK1 GSTA4 MAPK1 ANXA6 CCR6 STEAP4 MLF2 PCED1B NSL1 TEC XYLT1 PGPEP1 USF1 LMBR1L GEMIN4 ITGA6 RIN2 NAMPT SPART KIF1C POLB THEMIS2 IVD POLR1D SLC22A17 PARP1 CDCA7L CERK SPOCK2 PLXND1 GHSR PAFAH2 CTNNA1 IRAK3 CASS4 RUBCNL CDC14A DYRK3 ERAP2 MX1 MRC1 SRGN TLR4 RAC2 CFDP1 EIF4E2 CYTH4 NUP98 ITGB8 CENPM PDE8A ANAPC13 LRRC41 ZBTB32 SLC4A11 OTULIN PDE1B HUS1 ZFP36L2 SNU13 LAP3 SRXN1 FGG APMAP GLUL
Column: Table3.xlsx-L-Table_S3c_List_of_genes_showing_significant_ASE_in_L_condition_using_GeneiASE
Caption: Click here for additional data file

Genes (936): THEMIS2 NIBAN2 PPP1R9B SNF8 LMAN1 RASGEF1B SVIL SMIM7 RELL1 NUP210 HADH HLTF TSNARE1 S100A4 TMEM181 RGS16 ZNF277 PXYLP1 KDSR SART3 CDC123 CCDC69 HTT PREPL IRF3 SESN3 ZHX2 B4GALT5 KIN PIK3R1 APMAP NAAA APOE GRB2 DLGAP1 SLAMF6 CDCA7L ST6GALNAC4 ABCC1 PRKAG2 CHI3L2 EPB41L2 SEPTIN3 ULK2 SELENOI DERL1 RAB4A GLO1 SLC18A1 B3GNT3 ABLIM1 PLCG1 CTSH ESD ENTPD4 CCNT2 PDGFB SLC43A2 CDK5RAP3 CUX1 TNFRSF21 SPARC SLFN11 ETS2 THBS2 CERK SSBP4 SDE2 ADAM28 ABCC10 EHD3 TGFBI RAB7B ZDHHC4 NUDT18 SYTL3 NCKAP1L SPOCK2 ZDHHC20 IL6R TMEM50B GFI1 SELENOP SLC25A28 PEPD FLII OXNAD1 TTC3 ALG12 ANTXR2 AKR1A1 LEPROTL1 RHEX WASHC3 RFTN1 NAMPT PRSS12 CCR6 COX6A2 SLC25A19 RGS9 BSCL2 CLEC5A SENP7 MMD ATP6V1A INPP4B CAMTA2 CBL MOB3C SAMHD1 VCL IVD KCTD20 DOCK5 ICOS ZNF18 STX1A NSL1 PSKH1 ZC3H13 MCCC2 WDFY4 EXOC8 LPGAT1 RAB43 POLD3 SOD2 ATP6V0D1 CD300C ACP5 ABCG2 VAV3 WDR76 PREX1 MLF2 ZYX PER1 OCIAD2 CYP1B1 TP53I13 PRRG4 ACAP2 DCPH1 EFL1 PFKFB4 LEF1 RASGRP1 ZNF792 EFR3A OXSR1 TBC1D7 ADCY7 LY86 AHI1 STK4 ENO1 TNIP3 SPTLC1 CALCOCO1 KLHL5 HERC2 SPART MKNK2 TEPSIN TSPAN11 UBE2L6 SGK1 RUBCNL SEL1L SERINC1 EIF2B4 ANKRD11 GLB1 HEATR5B ZNF207 TMEM97 EAF1 SLC38A10 MTFR1L MRPS12 CD6 SEPTIN11 PPBP FOXRED2 RGS18 CTNNBL1 SDF4 BUB3 HPSE RUNX3 ZBTB32 MED25 MRPL39 OTUD3 ZNF598 RHOB ASPDH LRPAP1 SDF2 KLHL8 FCRL4 CCDC61 USP16 BUD23 RABEP1 C9orf78 MAP4K1 ST3GAL1 MED9 CYFIP2 CAPN1 YWHAB ATP8B2 SRP9 BACH1 EMC10 GNAI2 TLR4 ZNF622 CCT6A OAS2 TAGAP ACSL1 RASGRP2 EMP1 GRAMD1A KIFC2 DPH5 CEMIP2 TNFAIP8 TTYH2 CMTM7 BCAR3 XYLT1 IL7R PPT1 EXOSC9 VPS39 PCED1B LEMD2 ATP5PO PHF11 IFI44L TM2D2 IFI44 POLR1A STX3 EXOSC2 ASAH1 CPQ ACADS TMEM220 GLT8D1 FGD3 EMILIN2 DNAJC11 INSIG1 SCAF8 FHL2 CENPM SPP1 CCDC66 DPYSL2 GEMIN5 SNX8 NAGA NOS3 SUSD6 CD38 CREBBP THG1L SLC22A17 NDST1 RIPK1 ZNF831 TTC9C MYBL2 ZER1 MANBA MSH2 LEMD3 NAPA SLC61A1 ASAP1 KDM2A DEF8 UCP2 DBNL ZFP36L2 THOC1 ELMO2 BIN1 ECHDC1 THAP3 NOL9 SLC33A2 C1QC ADAM15 CTNS TPT1 PID1 TRPV2 REEP3 CD14 DDX20 ACSS1 WDFY1 ADISSP CERS4 ANKRD10 EP400 STARD3NL ROCK2 MYLIP KARS1 ANKLE2 PLBD2 SRXN1 ABHD17C FADS3 SRGN DBNDD2 FNBP4 CSF2RB POC1A RPIA SH3BGRL2 GOLGA5 CHCHD4 NSMAF SCML4 UBE2B TBC1D9 RNF157 ENPP1 AHR BLK APPL2 TTC7A ELMOD3 SLC37A2 CTSL SCARF1 PAFAH2 CCR7 CMPK1 PHB1 RFLNB FMNL1 ZNF48 LRRFIP2 CYTH4 IL10RB EEF1AKMT3 ACTR1B LRRC8C CHD1L MRPL18 DYNLT1 ITGB7 ANO6 VDR VPS36 GRK5 LHFPL2 ZUP1 ADRM1 SCMH1 APIP TRIM22 GHSR SUPT4H1 NRIP1 ARAP2 PRCP GSN HPS5 TRIM26 RNF149 WWP2 CAB39L HUS1 ITGB2 PAMR1 GABARAPL1 TP53I11 DHX38 ZNF146 FYCO1 DNAJC3 THBS1 CCDC150 TMC6 ARHGAP18 NRP2 CCL2 KLF11 PLEKHA8 PLXNA1 SIGIRR SNRNP70 CTSC HLA-DOB GINM1 TRIM66 POLB EPM2AIP1 PAN3 PACS1 PARP8 POLR1D ERAP1 FDFT1 FBXL17 ECPAS TMEM106B CLEC7A FOXJ2 SSBP1 GTF3A HINT1 IDO1 SNU13 LCP2 QPCT PHACTR1 ADAT1 MTMR12 GRHPR NINJ1 AP5Z1 DENND3 PLXND1 CYTH1 GAA CTNNA1 TBC1D5 TRAPPC9 PACSIN2 PIK3R5 MIIP LGMN RBM38 RUFY2 RMC1 IL1R1 CNN2 ATP11A NUB1 FGG PFKP UBTF TNIP2 MRC2 BCAT2 OPA1 C2CD5 CEMIP FAM111A SBNO1 MIMS2 PEA15 RAC1 ATG9B DFFA GPAA1 MREG BMP2K LPIN1 MORF4L1 DUSP3 UBE2D4 CHST10 RND1 ACOX3 NARF NCF4 ANO9 SEMA4D ENG TNIP1 FCMR COMMD6 HRH2 OGDH DESI2 IFNGR2 OTULINL SLK TES CFDP1 GIT2 CRYBG1 VCAN ACAP1 CDC42EP2 TAF6L NUDT3 MDN1 ENPP4 SLC15A3 MX1 SEPTIN8 RXRA CHMP1A PITPNM1 HS6ST1 KCTD7 TFB1M AMBRA1 GSAP CEP152 CPT1A VAPB MOCS2 CDK14 SNX27 ITFG2 CD84 IMPA1 EXOSC4 ASB13 SMIM14 CAPN2 ZBTB41 ZNF202 DAPK1 EIF2AK3 NRBP2 APAF1 RBM47 ST6GAL1 ICE2 EIF3D TGFBRAP1 SMPDL3A YPEL3 TPP1 TMF1 BTN2A2 IDH3A ALDH3A2 CLEC17A RAB27A TNFAIP3 ZNF672 TMED3 LAPTM4A ZNF683 SNX10 SORBS3 HERC4 TRIM47 TMEM94 CAMSAP2 MON1B KLRD1 NFKB2 ZC3H12D HIVEP2 OPRM1 PRKCB TUBB2B NAPB AZI2 ADNP2 PABPC4 TCOF1 MOV10 ABL2 CMTR1 CRACDL HBEGF PAPSS1 TMX1 SLC66A3 SERPINB9 SETX WFDC1 NRDE2 EXOC4 SLC9B2 SH3BP4 ARL5B LAP3 SERPINB6 TRAPPC11 TNS1 TOP3A UNC93B1 UVSSA IL2RA HERC1 RCBTB2 OLR1 DCP2 GOLGA7 ARSG CSF1R LGALS3BP TRA2A GZMK TLE1 TSC1 SFMBT2 MAP4K2 LAMTOR1 NIPA2 ERH MMP9 NR1H2 FAM8A1 IFIH1 DUSP6 ARAP1 WHRN ARRB1 SLC7A11 GLUL LPL KCTD13 PARP4 COG3 TRIM4 CAST TRIM21 CCR1 PNKP ECE1 ERAP2 IQGAP2 SEPTIN7 ZC3HAV1 UFL1 FUT8 NOCT DHCR24 LMAN2L PMS2 FCRL3 TBC1D20 SLCO4A1 SLC11A1 SLC39A14 KIF1A KMO RND3 CASS4 DFFB ARHGEF10L TMEM154 ARHGEF16 ADA2 LIPA SLC38A7 TESK1 RXRB TSPAN13 EVL CDC14A NXPH3 SMUG1 MMP2 TMEM14A SLC4A7 FKBP5 GNAL WFS1 RSAD2 S100A12 OR51E1 RAB11B FOXK1 GGH ETV6 WDR3 SLC36A4 ATL3 CYB561A3 PDLIM1 PARP1 GRK2 NUP98 IFT52 POLR2G DPYD WASHC4 ANXA6 IRAK3 ITGB5 DMXL2 SRI ITGB8 FHIP2B ANKRD27 MYO1G HNRNPH3 RBPJ ITGAM FAM120B PPM1K RAC2 LGALS8 PECAM1 SLC4A11 LZTS1 CCL5 BPHL MTHFR ARL6IP1 RLIG1 ZDHHC6 C1orf174 RPAP2 STEAP4 SDS UBD FASTKD2 NANS RHBDF2 ADSL POR SLC8B1 VCAM1 CIAO3 AKR1B1 UBASH3A HDAC3 SLC39A1 TREML2 SNX4 EPAS1 SAMD3 USP18 FBRSL1 TEX2 IKZF1 ABLIM3 SEPTIN1 IL10RA TRAPPC12 RAPGEF1 COMMD2 CDR2 AKAP3 C5orf24 PDE1B SARM1 IKZF3 GALNS GATA3 PDK1 TAF1D GSTA4 NEIL1 MRC1 GOT2 TTLL12 MAP4K4 KLHDC4 CMPK2 FAM110A LCP1 NET1 KCTD12 FCRL1 ITPK1 ERMARD PRKD2 CUL4A DENND11 MAVS COMMD10 TRIOBP TRAF3IP2 CTDNEP1 NMI NCF2 SEC31A DCAF7 WDR37 OXR1 ATP10D NLRC5 PDE3B DCAF1 PLEKHM1 POC1B RUSF1 IGF2R CD5 UST RINL EEIG2 UBXN8 RPL23 F11R PAK1IP1 TLE3 PTBP3 SPNS1 CD163 ACVRL1 TMBIM6 SLCO3A1 MAP2K3 WDR26 ELAC2 GCNT2 FBXL5 MPV17L2 OXCT1 NOP56 ARHGAP27 IL4R MIS12 GID8 GABBR1 WDR11 ACSF2 CYLD COG7 CAPN10 SLAMF7 KSR1 TTC38 TTF2 MTRR PTPRO CILK1 PSMD11 SOX13 RING1 SPECC1 ADGRG1 ZAP70 PGAM5 DTX2 CEP43 SCPEP1 LY9 PFKFB3 PSMD2 IRAK4 TXK C6orf62 GLE1 PAG1 CD53 CEP104 FRMD8 DPY19L3 EIF3F SOAT1 GALNT10 GIMAP4 CHST2 PGM2 TEC UBE3B TECPR1 GCLM MIEN1 EIF4E2 TMEM175 PPM1F ZNF644 PDCL3 CD8A INPP5D ADORA3 FASTK TMEM248 NAV3 SRPRB DDX11 FAM89A ATP6V1G1 SMPDL3B DDX5 IL1R2 SBK1 AKAP7 COG5 ADGRG6 RARRES1 MRPL45 RIF1 NOTCH2 POLK PTPRC CRIM1 VPS13D CRAT H1-3 PIK3C3 RELA PDIA6 PRKCA NPC1 SLC44A1 CBLB ATG2B COLGALT1 TK2 PSAP LRRC47 GATAD2B TOE1 QDPR DGKZ ARL1 SPTAN1 SLC46A2 CRTAM CHORDC1 XPO6 SMURF1 CD180 RNF103 N4BP2 S100A6 GEMIN4 RPS11 CLP1 KIF3B LNPEP MRPS9 KCTD3 SLC35D1 GGA1 CD81 KYAT3 FN1 WSB1
Column: Table3.xlsx-LD-Table_S3d_List_of_genes_showing_significant_ASE_in_LD_condition_using_GeneiASE
Caption: Click here for additional data file

Paper: PMC10061014 (part 2 of 4)
